Paper: PMC11734238
Gene lists read by software from the paper's tables and supplementary files (Rummagene). Names were converted to human gene symbols, whatever the organism studied; row order is not kept.

Column: 12951_2024_3064_MOESM1_ESM.docx-1-Gene
Genes (6): ABCF2 ABCF3 ACE2 CCL2 GAPDH IL6
